Paper: PMC11013882
Gene lists read by software from the paper's tables and supplementary files (Rummagene). Names were converted to human gene symbols, whatever the organism studied; row order is not kept.

Column: plants-13-00934.nxml-Table_5-Cluster_No
Genes (6): BAG6, C6orf47, CLIC1, GPANK1, MSH5, PRB3
